Paper: PMC10336094
Source: Rummagene, which extracts columns of genes from supplementary tables. Genes are given as human symbols even where the study used another organism, and not in the table's order.

Column: 41389_2023_Article_482.pdf-8-Unnamed_0
Genes (14): CTLA4, GBP4, ICOS, IDO1, IL2RB, ISG20, PDCD1, PSMB9, SAMD3, SLAMF6, SLAMF7, TBX21, TIGIT, TOX

Column: 41389_2023_482_MOESM2_ESM.xlsx-Supplementary_Table_1-Supplementary_Table_1_List_of_683_genes_involved_in_TEX_obtained_from_previous_studies_by_manual_collection
Caption: genes involved in TEX were obtained from previous studies by manual collection (Supplementary Table **1**)  Supplementary Table 1
Genes (676): ABCA1, ABCB1, ACE, ACE2, ACKR3, ADAM19, ADAR, AGER, AGTR1, AHCY, AHNAK, AHR, ALAS2, ALCAM, ALDOA, ALOX5AP, AMACR, ANXA4, APEX1, APLP1, APOL6, AR, AREG, ARID5B, ARL4A, ARL4C, ARNT, ARNT2, ASS1, ATF3, ATP2B1, AUTS2, B2M, B3GAT1, B4GALT1, B4GALT5, BACH2, BANK1, BATF, BATF2, BATF3, BAX, BCL2, BCL2A1, BCL2L1, BCL3, BCL6, BHLHE40, BID, BIN2, BIRC2, BIRC3, BMP2, BMPR2, BNIP3, BPGM, BST2, BTG1, BTG2, BTG3, C1R, C1S, C1orf162, C1orf21, CA12, CA2, CA9, CAPG, CAPN3, CASP1, CASP3, CASP4, CASP7, CASP8, CCL1, CCL11, CCL13, CCL14, CCL15, CCL16, CCL17, CCL18, CCL19, CCL2, CCL20, CCL21, CCL22, CCL23, CCL24, CCL25, CCL26, CCL27, CCL28, CCL3, CCL4, CCL5, CCL7, CCL8, CCN1, CCN2, CCND1, CCND2, CCND3, CCNE1, CCNL1, CCR4, CCR7, CCRL2, CD244, CD274, CD300A, CD38, CD40, CD44, CD48, CD69, CD74, CD79B, CD80, CD81, CD83, CD86, CDC42SE2, CDC6, CDCP1, CDH1, CDKN1A, CDKN1B, CDKN1C, CEBPB, CEBPD, CFB, CFH, CFLAR, CIITA, CISH, CKAP4, CLCF1, CMKLR1, CMPK2, CMTR1, COCH, COL4A2, COL6A1, CSF1, CSF2, CSF2RB, CST7, CTLA4, CTSW, CTSZ, CX3CR1, CXCL1, CXCL10, CXCL11, CXCL12, CXCL2, CXCL3, CXCL6, CXCL9, CXCR3, CXCR4, CYFIP1, DAB2, DCPS, DDX60, DENND5A, DHRS3, DHX58, DNAJB4, DRAM1, DRC1, DUSP1, DUSP2, DUSP4, DUSP5, E2F3, ECM1, EDN1, EDNRB, EEF1AKMT1, EFHD2, EFNA1, EGLN1, EGLN3, EGR1, EGR2, EGR3, EHD1, EIF1, EIF2AK2, EIF4E3, EMP1, EMP3, ENO1, ENO3, ENPP1, EOMES, EPO, EPSTI1, ERCC2, ETFBKMT, ETS2, ETV4, F2RL1, F2RL2, F3, FAH, FAM162A, FAS, FCGR1A, FCGR3A, FCRL6, FGF2, FGFBP2, FGL2, FGR, FJX1, FLT3LG, FOS, FOSB, FOSL1, FOSL2, FOXO1, FOXP1, FPR1, FURIN, FUT4, G0S2, GABARAPL1, GADD45A, GADD45B, GALM, GAPDH, GATA1, GBP4, GBP6, GCH1, GCK, GEM, GFPT2, GLIPR2, GNLY, GPR18, GPR183, GPR65, GPR83, GPX4, GSTO1, GUCY1B1, GZMA, GZMB, HAVCR2, HBEGF, HELZ2, HERC6, HES1, HIF1A, HIPK2, HK2, HLA-A, HLA-B, HLA-DMA, HLA-DQA1, HLA-DRB1, HLA-G, HOPX, HUWE1, HYCC2, ICAM1, ICOS, ICOSLG, ID2, IDO1, IER2, IER3, IER5, IFI27, IFI30, IFI35, IFI44, IFI44L, IFIH1, IFIT1, IFIT2, IFIT3, IFITM2, IFITM3, IFNAR2, IFNG, IFNGR1, IFNGR2, IGF1R, IGF2R, IKZF2, IKZF4, IL10, IL10RA, IL12A, IL12B, IL13, IL15, IL15RA, IL17A, IL18, IL18BP, IL18R1, IL1A, IL1B, IL1R2, IL23A, IL2RA, IL2RB, IL33R, IL3RA, IL4R, IL5, IL6, IL6ST, IL7, IL7R, INHBA, IRF1, IRF2, IRF4, IRF5, IRF6, IRF7, IRF8, IRF9, IRS2, ISG15, ISG20, ISOC1, ITGA6, ITGAE, ITGAV, ITGB2, ITGB7, ITIH5, JAG1, JAK2, JUN, JUNB, KDM6B, KLF10, KLF2, KLF4, KLF6, KLF9, KLK3, KLRD1, KLRF1, KLRG1, KLRK1, KYNU, LAG3, LAMB3, LAP3, LATS2, LCLAT1, LCP2, LDHA, LDLR, LEP, LGALS3BP, LIF, LITAF, LOX, LRIG1, LRRC8C, LTB, LY6E, LYSMD2, MAFF, MAP2K3, MAP3K8, MAP6, MAPKAPK2, MARCHF1, MARCKS, MCL1, MET, MICA, MIF, MMP2, MSC, MT2A, MTHFD2, MUC1, MUC3A, MVP, MX1, MX2, MXD1, MYC, MYD88, MYO1C, MYO1E, NAMPT, NCOA3, NCS1, NDRG1, NFAT5, NFE2L2, NFIL3, NFKB1, NFKB2, NFKBIA, NFKBIE, NFKBIZ, NINJ1, NKG7, NLRC5, NMI, NMU, NOD1, NOP2, NR3C1, NR4A1, NR4A2, NR4A3, NRP1, NT5E, NUP93, OAS2, OAS3, OASL, ODC1, OGFR, OLR1, P2RX4, P2RY14, P4HA1, PANX1, PARP12, PARP14, PDCD1, PDCD2L, PDE4B, PDLIM5, PELI1, PENK, PER1, PFKFB3, PFKFB4, PFKP, PGK1, PHLDA1, PHLDA2, PHTF2, PIK3CA, PIM1, PLA2G4A, PLAC8, PLAGL1, PLAU, PLAUR, PLEC, PLEK, PLIN2, PLK2, PLPP1, PLPP3, PLSCR1, PMEPA1, PML, PNP, PNPT1, PNRC1, POU2F1, PPARA, PPP1R15A, PPP1R3C, PRAF2, PRDM1, PRF1, PRKCH, PRNP, PSMA2, PSMA3, PSMB10, PSMB2, PSMB8, PSMB9, PSME1, PSME2, PTCH1, PTGER2, PTGER4, PTGES, PTGS2, PTH1R, PTPN1, PTPN2, PTPN6, PTPRE, PTRH2, PTX3, PUS1, RABGAP1L, RAPGEF6, RBCK1, RCAN1, RECK, REL, RELA, RELB, RGS16, RHOB, RHOH, RIGI, RIPK1, RIPK2, RIPOR2, RNF19B, RNF213, RNF31, RNH1, RORA, RRAGD, RSAD2, RTP4, S100A1, S1PR1, S1PR5, SAMD3, SAMD9L, SAMHD1, SAT1, SCN9A, SDC4, SDHB, SECTM1, SELL, SELP, SERPINB2, SERPINB6, SERPINB8, SERPINC1, SERPINE1, SERPING1, SETD2, SGK1, SH3BGRL2, SHE, SIK1, SLAMF6, SLAMF7, SLC16A6, SLC1A5, SLC25A28, SLC29A1, SLC29A2, SLC2A1, SLC2A3, SLC2A6, SLC39A8, SMAD3, SMPDL3A, SNN, SNX14, SNX9, SOCS1, SOCS2, SOCS3, SOD2, SORL1, SP110, SPARC, SPHK1, SPON2, SPP1, SPPL2A, SPRED2, SPRY4, SPSB1, SQSTM1, SRI, SSPN, ST3GAL4, ST3GAL5, ST8SIA4, STAT1, STAT2, STAT3, STAT4, STAT5A, STK38, SWAP70, SYNGR2, SYT11, TANK, TAP1, TAPBP, TBX21, TCF4, TCF7, TDRD7, TERT, TFRC, TGFB3, TGFBR3, TGIF1, TGM2, TIAM1, TIGIT, TIMP2, TIPARP, TLR2, TLR6, TLR7, TMT1B, TNC, TNF, TNFAIP2, TNFAIP3, TNFAIP6, TNFAIP8, TNFRSF18, TNFRSF1B, TNFRSF21, TNFRSF4, TNFRSF8, TNFRSF9, TNFSF10, TNFSF11, TNFSF9, TNIP1, TNIP2, TOR1B, TOX, TP53, TRAF1, TRAFD1, TRIB1, TRIM14, TRIM21, TRIM25, TRIM26, TRIP10, TSC22D1, TTC39B, TUBB2A, TUBB3, TWIST1, TWIST2, TWSG1, TXNIP, TYROBP, UBE2L6, UCK2, UMPS, UPP1, USP18, VAMP5, VAMP8, VCAM1, VEGFA, VEGFB, VHL, VIM, WARS1, WASF3, WLS, XAF1, XBP1, XCL1, XPC, YRDC, ZBP1, ZBTB10, ZC3H12A, ZFP36, ZNF217, ZNFX1
